Source: Rummagene, which extracts columns of genes from supplementary tables. Genes are given as human symbols even where the study used another organism, and not in the table's order.

Genes (24): BIRC5 DCST2 FPR3 HAGHL HDAC9 KCNN3 LCN12 LTC4S MCTP1 MXD3 NOD2 PCDHB8 PCDHGA5 PCDHGB2 PI15 PLXNA4 PRR7 RAB30 RGS11 RIPOR2 RRAGC TFEC VGF ZFHX4
Column: cancers-13-00430.nxml--Gene
Caption: both HAGHL and PPR7 being previously unknown for their oncogenic involvement in any cancer (**Table 5**)  Oncogenic role of the Sig27gene component genesHAGHLLCN12DCST2VGFRGS11PRR7LINC01089MXD3BIRC5LTC4SH1FX-AS1FPR3RAB30RIPOR2NOD2PLXNA4RRAGCTFECPI15ZFHX4LAMP3 bHDAC9MCTP1KCNN3PCDHB8PCDHGB2PCDHGA5

Paper: PMC7865788
